Paper: PMC13091345
Gene lists read by software from the paper's tables and supplementary files (Rummagene). Names were converted to human gene symbols, whatever the organism studied; row order is not kept.

Column: mmc2.xls-Table_S3-Unnamed_7
Genes (783): ABCA13, ABHD17A, ACRBP, ACSL1, ACTB, ACTG1, ACTR2, AHNAK, AHR, AIF1, AKAP19, ALOX5AP, ALPL, AMBRA1, ANP32A, ANP32B, ANP32E, ANXA1, ANXA2, ANXA3, ANXA5, AP1S2, APLP2, APOBEC3A, APP, AQP9, ARB2A, ARG1, ARHGAP18, ARL4C, ARMC9, ARPC1B, ARPC5, ASAH1, ASPM, ATAD2, ATF3, ATG3, ATM, ATP2B1, ATP5F1E, ATP5MC2, ATP5MC3, ATP5MG, B4GALT5, BAIAP2L1, BANK1, BASP1, BBLN, BCL11A, BCL11B, BCL2A1, BCL6, BEX3, BID, BIRC5, BLK, BLVRB, BPI, BRI3, BTG1, BTG2, C12orf75, C1QA, C1QB, C1QC, C1orf162, C3AR1, C5AR1, CA2, CALHM6, CALM3, CALR, CAMP, CAP1, CAPG, CARHSP1, CASP1, CAVIN2, CBX3, CCDC50, CCDC88A, CCL3, CCL3L3, CCL4, CCL5, CCNL1, CCPG1, CCR1, CCR7, CD14, CD177, CD1C, CD2, CD22, CD24, CD247, CD300E, CD36, CD37, CD38, CD3D, CD3E, CD44, CD46, CD52, CD63, CD68, CD69, CD7, CD74, CD79A, CD79B, CD83, CD8A, CD9, CD93, CDA, CDC42EP3, CDK6, CDKN1A, CDKN1C, CDKN2D, CDKN3, CEACAM1, CEACAM8, CEBPB, CEBPD, CENPF, CENPM, CFD, CFL1, CFLAR, CFP, CHCHD2, CHCHD3, CHMP1B, CKAP4, CKS1B, CKS2, CLEC10A, CLEC12A, CLEC1B, CLEC4C, CLEC4E, CLEC7A, CLIC3, CLSPN, CLU, CMC1, CMTM2, CMTM5, CNOT6L, CORO1A, COTL1, COX8A, CPNE3, CPVL, CREB5, CRELD2, CRISP3, CSF1R, CSF2RB, CSF3R, CST3, CST7, CSTA, CSTB, CTSA, CTSB, CTSC, CTSD, CTSL, CTSS, CTSW, CTSZ, CX3CR1, CXCL2, CXCL3, CXCL8, CXCR2, CXCR4, CYB561A3, CYBB, CYP1B1, CYP4F3, CYSTM1, DAB2, DDX3X, DDX60L, DEFA3, DEK, DERL3, DHFR, DMXL2, DNAJB1, DNAJB11, DUSP1, DUSP2, DUSP6, DUT, EAF2, EEF1A1, EEF1G, EFHD2, EGR1, ELL2, EMB, EMP3, ENO1, EREG, ERLEC1, EVI2B, F13A1, FABP5, FCER1A, FCER1G, FCER2, FCGR1A, FCGR2A, FCGR3A, FCGR3B, FCGRT, FCMR, FCN1, FCRLA, FERMT3, FFAR2, FGFBP2, FGL2, FKBP11, FKBP2, FLT3LG, FOLR3, FOS, FOSB, FOSL2, FPR1, FPR2, FTH1, FTL, FYB1, G0S2, GABARAPL1, GAPDH, GBP1, GBP2, GBP5, GCA, GIMAP4, GIMAP7, GK, GLUL, GNAS, GNG11, GNLY, GP9, GPBAR1, GPR183, GPX1, GPX4, GRAP2, GRN, GSTO1, GSTP1, GZMA, GZMB, GZMH, GZMK, GZMM, H1-10, H1-2, H1-3, H1-4, H1-5, H2AC6, H2AX, H2AZ1, H2AZ2, H2BC11, H3-3A, H3-3B, H4C3, HBEGF, HBG2, HCK, HCST, HELLS, HERPUD1, HIF1A, HLA-DMA, HLA-DMB, HLA-DPA1, HLA-DPB1, HLA-DQA1, HLA-DQA2, HLA-DQB1, HLA-DRA, HLA-DRB1, HLA-DRB5, HM13, HMGB1, HMGB2, HMGN2, HMOX1, HNRNPA2B1, HNRNPAB, HOPX, HP, HSP90AA1, HSP90B1, HSPA5, HSPD1, HSPE1, HVCN1, ID2, IDH2, IER2, IER3, IFI27, IFI30, IFI6, IFIT2, IFIT3, IFITM1, IFITM2, IFITM3, IGLL5, IGSF6, IL17RA, IL1B, IL1R2, IL2RB, IL32, IL3RA, IL7R, IRAK3, IRF1, IRF4, IRF7, IRF8, ISG15, ISG20, ITGA2B, ITGAM, ITGB2, ITM2B, ITM2C, JAML, JCHAIN, JMJD1C, JPT1, JUN, JUNB, JUND, KCNJ15, KCTD12, KDELR2, KIF2A, KLF10, KLF4, KLF6, KLRB1, KLRC1, KLRD1, KLRF1, KLRK1, LAIR2, LAMTOR1, LAP3, LBR, LCN2, LCP1, LDHA, LDHB, LEF1, LGALS1, LGALS2, LGALS3, LILRA3, LILRA4, LILRA5, LILRB1, LILRB2, LILRB3, LIMS1, LITAF, LMAN1, LMAN2, LMO2, LOC102723407, LRRC25, LRRK2, LST1, LTA4H, LTB, LTF, LY6E, LYN, LYST, LYZ, MACF1, MAD2L1, MAFB, MAMDC2, MAN1A1, MANF, MAP3K7CL, MAPK14, MAPKAPK2, MARCHF1, MARCKS, MAX, MCEMP1, MCL1, MCM3, MCM4, MCM7, MECOM, MEF2C, MEGF9, METRNL, METTL9, MGAM, MIDN, MIF, MKI67, MMD, MME, MMP8, MMP9, MNDA, MPEG1, MPIG6B, MPP1, MRPL51, MS4A1, MS4A3, MS4A4A, MS4A6A, MS4A7, MSRB1, MT-ATP6, MT-CO1, MT-CO2, MT-CO3, MT-CYB, MT-ND1, MT-ND2, MT-ND3, MT-ND4, MT-ND5, MT1E, MT2A, MTPN, MTSS1, MTURN, MXD1, MYADM, MYDGF, MYL12A, MYL6, MYL9, MYOM2, MZB1, NAAA, NABP1, NAIP, NAMPT, NAP1L1, NASP, NBEAL1, NBN, NCF1, NCF2, NCOA4, NEXN, NFIL3, NFKBIA, NFKBIZ, NIBAN1, NIBAN3, NKG7, NLRP3, NME2, NOP53, NPC2, NR4A2, NRGN, NT5C3A, NUCKS1, NUDT1, NUSAP1, OAZ1, ODC1, OOEP, OPTN, OST4, OSTC, P2RY13, PABPC1, PADI4, PARVB, PCBP1, PCLAF, PCNA, PDIA4, PDIA6, PDLIM1, PF4, PFN1, PGD, PGLYRP1, PGRMC1, PHACTR1, PILRA, PKM, PLA2G12A, PLAAT4, PLAC8, PLAUR, PLBD1, PLD4, PLEK, PLEKHA7, PLPP5, PLXDC2, PLXNC1, POU2AF1, POU2F2, PPBP, PPDPF, PPIA, PPIB, PPP1R14B, PPP1R15A, PRDX1, PRDX4, PRDX6, PRELID1, PRF1, PRKAR2B, PRSS57, PSAP, PSMA4, PSMA7, PSMB2, PSMB8, PSME1, PSME2, PTCRA, PTGDS, PTMA, PTPRC, PTPRCAP, PTPRE, PTPRS, PTTG1, PYCARD, PYGL, QKI, RAB11A, RAB11FIP1, RAB27A, RAB27B, RAB31, RAB32, RACK1, RALGPS2, RAN, RANBP1, RAP1B, RASGEF1B, RBFOX2, RBP7, RESF1, RETN, RFLNB, RGCC, RGL4, RGS10, RGS18, RGS2, RHOB, RHOC, RILPL2, RIPOR2, RNASE2, RNASE6, RNASET2, RNF130, RNF149, RNF166, RORA, RPA3, RPL13A, RPL17, RPL21, RPL23, RPL27A, RPL31, RPL34, RPL41, RPL5, RPL7, RPL9, RPLP0, RPLP2, RPN2, RPS10, RPS11, RPS12, RPS17, RPS20, RPS29, RPS3A, RRAS, RRBP1, RRM2, RSAD2, RTN3, RUFY1, S100A10, S100A11, S100A12, S100A4, S100A6, S100A8, S100A9, S100P, SAMHD1, SAMSN1, SARAF, SAT1, SCIMP, SCT, SDCBP, SDF2L1, SEC11C, SEC61B, SEC61G, SELENOS, SELL, SEPTIN1, SEPTIN7, SERF2, SERPINA1, SERPINB1, SERPINF1, SF3B1, SFT2D2, SGK1, SH3BGRL3, SKAP2, SLC11A1, SLC15A4, SLC25A37, SLC25A5, SLC2A3, SLC31A2, SLC35F1, SLC40A1, SLC43A2, SLC7A7, SMC2, SMC4, SMCHD1, SMPD3, SNCA, SNRPB, SNRPD1, SNRPE, SNRPF, SNRPG, SNX2, SOD2, SORL1, SOX4, SPARC, SPCS1, SPCS2, SPCS3, SPI1, SPIB, SPINK2, SPON2, SRGN, SRM, SSR3, SSR4, STEAP4, STMN1, STOM, STX7, STXBP2, SUB1, SWAP70, SYNE1, SYNE2, TAGLN2, TALDO1, TCF4, TCF7, TCF7L2, TCL1A, TCN1, TENT5C, TGFB1, THBS1, TIMP1, TK1, TKT, TLE5, TLN1, TMEM154, TMEM176B, TMEM258, TMEM40, TMPO, TMSB4X, TNFAIP2, TNFAIP3, TNFAIP6, TNFRSF13C, TNFRSF17, TNFRSF1B, TNFSF10, TNFSF13B, TOP2A, TPM1, TPM2, TPM4, TPT1, TPX2, TREM1, TREML1, TRIB1, TSC22D1, TSC22D3, TSPAN13, TSPO, TSPYL2, TUBA1B, TUBA4A, TUBB, TUBB1, TUBB4B, TXN, TXNDC11, TXNDC5, TXNIP, TXNRD1, TYMP, TYMS, TYROBP, UBE2C, UBE2J1, UBE2S, UGCG, VAMP5, VASP, VCAN, VCL, VIM, VMP1, VNN2, VPREB3, WARS1, WSB1, XAF1, XBP1, XCL1, XCL2, YBX1, YBX3, YPEL5, YWHAH, ZEB2, ZFAND5, ZFP36, ZFP36L1, ZFP36L2, ZNF331
